Paper: PMC10073569 (part 2 of 3)
Source: Rummagene, which extracts columns of genes from supplementary tables. Genes are given as human symbols even where the study used another organism, and not in the table's order.

Column: Table_2.XLSX-Table_S8-Unnamed_2
Caption: MAD value of top300, and functional enrichment analysis was performed: RL (3,700 rumen-specific genes, **Supplementary Table S5**)  Click here for additional data file
Genes (2049): AAAS AAK1 AARSD1 AASDHPPT ABCA9 ABCB6 ABCC1 ABCC9 ABHD11 ABHD17B ABHD8 ABI1 ABITRAM ABL1 ABRA ABRACL ABTB3 ACACB ACER3 ACKR3 ACOT9 ACP4 ACSS1 ACTA1 ACTC1 ACTG2 ACTN2 ACTN3 ACTR1B ACTR3B ACVRL1 ACYP1 ADAM15 ADAM19 ADAM33 ADAMTS2 ADAMTS20 ADAMTS9 ADAMTSL3 ADAMTSL4 ADAMTSL5 ADARB1 ADCY2 ADCY6 ADCY9 ADGRG1 ADIG ADIPOQ ADIPOR1 ADIRF ADORA2B ADPRHL1 ADPRS AGBL1 AGGF1 AGO1 AGTPBP1 AHCYL2 AHDC1 AJM1 AK1 AK6 AKAP12 AKAP6 AKR1B1 ALG10 ALKBH3 ALKBH8 ALMS1 ALPK2 ALPK3 ALS2CL AMOT AMOTL1 AMPD1 AMPD3 ANAPC11 ANGPT1 ANGPTL1 ANK1 ANKIB1 ANKRA2 ANKRD1 ANKRD10 ANKRD13A ANKRD2 ANKRD23 ANKRD33B ANKRD37 ANKRD39 ANKRD52 ANKRD6 ANKRD9 ANKS1A ANO10 ANO5 ANO8 ANP32E ANTKMT ANTXR1 ANXA8L1 AP4E1 AP5B1 AP5S1 AP5Z1 APBB1 APLF APOD APOLD1 APOO AQP4 AQP7 ARB2A ARF4 ARHGAP10 ARHGAP18 ARHGAP19 ARHGAP30 ARHGAP45 ARHGEF25 ARHGEF3 ARHGEF40 ARID2 ARID4B ARL11 ARL8A ARMC12 ARMC8 ARMCX1 ARPP21 ARRB1 ARRDC1 ARRDC2 ARRDC4 ART1 ART3 ARVCF ASB1 ASB12 ASB14 ASB15 ASB16 ASB18 ASB2 ASB4 ASB5 ASB7 ATAD2B ATF7 ATG10 ATG14 ATG4A ATG4D ATN1 ATP1A2 ATP1B4 ATP2A1 ATP2B4 ATP7A ATXN7L1 AVEN AXIN1 B3GAT1 B4GALT2 B4GALT4 B4GALT5 B9D2 BABAM1 BBS12 BBS5 BCAP29 BCL10 BCL2 BCL2L1 BCL2L12 BCL6B BCL7A BCL7B BCL9L BDH1 BEST3 BHLHE41 BLOC1S2 BMP5 BNC2 BNIP2 BOD1 BOLL BPGM BRD3 BRF1 BRF2 BRMS1L BRWD3 BSCL2 BTBD10 BTBD3 BTBD7 BTG3 BTNL9 C1QTNF3 C3AR1 C5AR2 CAAP1 CABIN1 CACHD1 CACNA1S CACNA2D2 CACNB1 CACNG1 CACNG6 CACTIN CACUL1 CALHM5 CALN1 CAMK1D CAMK2A CAMK2B CAMK2G CAMKMT CAMSAP1 CAMTA2 CAND2 CAP2 CAPG CAPN3 CAPN6 CARNS1 CARS1 CASD1 CASKIN2 CASQ1 CASQ2 CASTOR2 CAV3 CAVIN3 CAVIN4 CBFA2T3 CBL CBLN4 CBR3 CCDC106 CCDC138 CCDC159 CCDC174 CCDC22 CCDC28B CCDC3 CCDC32 CCDC43 CCDC69 CCDC71L CCDC8 CCDC85A CCDC88A CCDC88C CCDC9 CCDC92 CCDC9B CCL2 CCL21 CCN2 CCN3 CCND2 CCNE1 CCNG2 CCNK CCNT2 CCP110 CCR1 CCSER2 CD109 CD2 CD200 CD247 CD34 CD69 CD9 CDAN1 CDC14A CDC23 CDC42EP2 CDC42EP3 CDH11 CDH13 CDH15 CDK14 CDK17 CDK5 CDKAL1 CDKN1C CDKN2C CDNF CENPI CEP104 CEP162 CEP170 CEP19 CEP20 CEP290 CEP57 CEP57L1 CEP68 CEP76 CEP83 CEP85L CFAP20 CFDP1 CHAC2 CHD1L CHD3 CHD7 CHD8 CHI3L1 CHM CHMP3 CHMP4A CHMP4C CHN1 CHRNA1 CHRNA10 CHRNA3 CHRNB1 CIART CIB2 CIC CIDEC CIITA CIP2A CIZ1 CKAP5 CKM CKMT2 CKS2 CLASP1 CLCN1 CLCN4 CLIC2 CLIC5 CLIP4 CLN6 CMC4 CMTM7 CNKSR1 CNKSR2 CNN1 CNOT4 CNP CNST CNTN1 CNTROB COBL COIL COL15A1 COL5A1 COL5A3 COLEC12 COMMD8 COMP COPS7B COQ10A CORO6 COX10 COX4I2 CPA3 CPE CPXM1 CPXM2 CRACD CREB1 CREB5 CRHR1 CRISPLD2 CRNKL1 CRPPA CRTAP CRY1 CRYBG3 CRYZL1 CSF1 CSGALNACT2 CSRNP2 CSRP3 CTBP2 CTNNA3 CTNNAL1 CTPS2 CTXN3 CUEDC1 CUL2 CUTA CUX1 CWC27 CXCL14 CXCR4 CYB5R4 CYBB CYBRD1 CYP21A2 CYS1 CYTH1 CYTH3 CYYR1 CZIB DAAM2 DAGLB DAPK3 DBN1 DBNDD1 DBNDD2 DCAF10 DCHS1 DCP1B DCTN3 DCUN1D2 DDAH2 DDIT4L DDR1 DDR2 DDX19B DDX28 DEF8 DENND10 DESI2 DET1 DGCR8 DHDH DHRS7C DHX16 DIP2B DIPK2B DIXDC1 DKK1 DKK2 DKK3 DLAT DLG2 DLGAP4 DLL4 DMAC2 DMPK DMWD DNAAF5 DNAJA4 DNAJB5 DNAJC18 DNAJC21 DNAJC9 DNASE1 DNLZ DNM1 DNMT3A DNTTIP1 DOCK10 DOCK6 DOCK8 DOCK9 DOHH DOK5 DOK7 DOT1L DPF3 DPH5 DPYSL3 DRC11L DROSHA DSE DSTYK DTNA DTX2 DTX4 DUS4L DUSP22 DUSP26 DUSP29 DUSP7 DUSP8 DUT DVL3 DYRK1B DZIP3 E2F6 EAPP EBF1 EBF2 EBF3 ECSIT EDC4 EEF1A2 EEF1AKMT1 EEIG2 EFEMP1 EFEMP2 EFHD1 EFL1 EGFLAM EGR1 EHBP1L1 EHD2 EHD4 EIF2AK4 EIF2D EIF4E2 EIF4E3 EIF4ENIF1 EIF4G3 ELK3 ELMO2 ELMOD3 ELN ELOC EME2 EMG1 EMILIN2 EMILIN3 EML3 EMP1 EMP3 ENAH ENDOD1 ENDOG ENHO ENO3 ENOX2 ENPP4 ENTR1 EPDR1 EPG5 EPM2A EPN2 ERCC5 ESCO1 ESS2 ESYT1 ETV3 EVI2A EVI2B EVI5L EXOC3 EXOC6B EXOC7 EXOSC2 EXOSC7 EYA1 EYA4 EZH1 F13A1 F3 FAAP24 FABP3 FABP4 FABP5 FADS3 FAM107A FAM120B FAM131A FAM13A FAM13C FAM151B FAM168B FAM177A1 FAM180B FAM184A FAM184B FAM185A FAM193A FAM199X FAM20B FAM222B FAM241A FAM25A FAM43A FAM76A FAM78A FAM89B FANCC FANCE FANCI FANCM FAP FAR1 FAS FASTK FASTKD1 FAT4 FAXC FBH1 FBLIM1 FBLN1 FBLN2 FBLN5 FBN1 FBXL15 FBXO17 FBXO28 FBXO32 FBXO34 FBXO38 FBXO40 FBXO45 FBXO6 FBXW4 FBXW7 FCHO2 FEM1C FGF11 FGF2 FGFR1 FHIP1A FHIP2B FHL3 FHL5 FHOD1 FHOD3 FILIP1 FILIP1L FITM1 FKBP10 FKBPL FLCN FLI1 FLNC FLRT2 FLT3LG FMNL3 FMOD FNDC1 FNDC10 FNTB FOS FOSB FOXJ2 FOXJ3 FOXK1 FOXO4 FOXO6 FOXP1 FOXP2 FRA10AC1 FRAT2 FRMD3 FRMD4A FRMD6 FRZB FSCN1 FSD1L FSD2 FUT8 FXYD5 FZD6 FZD7 G2E3 G6PD GAB2 GABPB2 GADL1 GALNT10 GALNT16 GALNT2 GALNT7 GANC GARIN5A GARRE1 GARS1 GAS1 GAS6 GAS7 GDAP1 GDF11 GEM GEMIN7 GFOD1 GFPT2 GFRA1 GGPS1 GGTA1 GID4 GIGYF1 GIT1 GJA1 GJC1 GLE1 GLI4 GLIPR1 GLIPR2 GLMN GLS GLT8D2 GMEB2 GMNN GMPR GNA12 GNB1L GNB4 GNG7 GNPDA2 GNPTAB GOLM1 GON4L GON7 GPD1L GPD2 GPIHBP1 GPM6B GPN3 GPR137 GPR146 GPR153 GPR155 GPR157 GPRC5B GPSM2 GPT GRAMD1A GRPEL2 GSE1 GSKIP GTF2F2 GTF2H4 GTF3C4 GTPBP10 GTPBP8 GUCY1A1 GUCY1B1 GUF1 GYG1 GYS1 H2AC21 H2BC8 H3C10 H3C12 H3C6 H3C8 HAUS2 HAUS3 HBEGF HCFC1 HCFC2 HDAC4 HDAC7 HDAC9 HDDC2 HDGFL3 HDHD5 HECA HEG1 HERC3 HEY1 HHATL HIC1 HIGD1B HIP1 HIVEP2 HK2 HMBOX1 HMGA1 HMMR HOMER3 HOOK2 HOXA10 HOXA9 HOXC10 HOXC6 HOXC8 HOXC9 HOXD8 HOXD9 HPS3 HPS5 HRC HRCT1 HSF2 HSPA12B HSPA2 HSPB2 HSPB3 HSPB6 HSPB7 HSPBP1 HUS1 ICOSLG ID4 IDO1 IFT25 IFT27 IFT74 IFT80 IGDCC4 IGF1R IGFBP5 IGFBP6 IGFN1 IGIP IKZF5 IL11RA IL27RA IL32 IL33R IMMP1L INAFM2 ING2 ING3 INHA INO80 INO80B INPP4A INPP4B INSL6 INSYN1 INTS12 INTS13 INTS4 IP6K3 IPPK IQANK1 IQSEC1 IRAG1 IRAK2 IRGQ ISLR ITGA11 ITGA5 ITGB1BP1 ITGB1BP2 ITGB6 ITGBL1 ITIH5 ITPRIPL1 ITPRIPL2 JADE1 JAG2 JAZF1 JMJD6 JMY JPH1 JPT1 JRKL JSRP1 KBTBD12 KBTBD4 KBTBD8 KCNA5 KCNA7 KCNAB1 KCNB1 KCNE3 KCNG2 KCNJ11 KCNJ12 KCNJ8 KCNN3 KCNQ5 KCNT1 KCTD15 KCTD5 KCTD6 KERA KIAA0408 KIAA0513 KIAA0586 KIAA1143 KIAA1217 KIF13A KIF21A KIF22 KIF27 KIF3A KIT KITLG KIZ KLC2 KLC4 KLF13 KLF2 KLF4 KLF7 KLHDC1 KLHDC10 KLHL11 KLHL12 KLHL20 KLHL23 KLHL27 KLHL28 KLHL30 KLHL33 KLHL38 KLHL40 KLHL41 KLHL8 KPNA3 KPTN KSR1 KY LAMB2 LARP4B LATS1 LBH LBX1 LDAF1 LDB1 LDLRAD4 LETMD1 LGALS3 LHFPL2 LIG4 LIMD1 LIMD2 LIMK2 LIMS1 LIN54 LIN9 LINGO1 LIPE LIPG LMBR1L LMCD1 LMOD1 LMOD2 LMOD3 LNPK LOX LOXL1 LOXL2 LPAR1 LPL LRCH3 LRFN3 LRP12 LRP3 LRP4 LRRC14B LRRC30 LRRC39 LRRC72 LRRN1 LRRN3 LRRN4CL LRRTM3 LSM5 LSMEM1 LSMEM2 LSP1 LTBP3 LTBP4 LVRN LXN LYAR LYNX1 LYRM1 LYRM9 LYSET LYSMD1 LZTR1 LZTS2 LZTS3 MAFA MAFF MAFG MAL MAN1C1 MAN2A2 MANSC4 MAP1A MAP1B MAP2K7 MAP3K10 MAP3K20 MAP3K3 MAP3K7CL MAP4K5 MAPK12 MAPK3 MAPK4 MAPRE2 MAPRE3 MAPT MARCHF3 MARVELD1 MAST2 MATN2 MB MBP MCAM MCHR1 MCM10 MCU MDFIC ME1 ME3 MED22 MED24 MED29 MED30 MEDAG MEF2A MEF2C MEF2D MEOX2 MEST METAP1 METTL13 METTL15 METTL21C METTL25B METTL3 METTL6 MEX3C MFAP3 MFAP4 MFAP5 MFGE8 MFSD11 MGARP MGAT4A MICAL2 MICAL3 MICU3 MIDN MIEF2 MIER3 MIGA1 MINDY1 MINDY2 MIOS MIPOL1 MISP3 MLF1 MLH1 MLIP MLLT3 MLXIP MMD MME MMP16 MMRN1 MMS19 MN1 MOB2 MORC2 MPHOSPH8 MPHOSPH9 MPRIP MPZ MRC2 MRLN MRPL10 MRPL21 MRPL3 MRPL55 MRPS21 MRPS22 MRPS27 MRPS6 MRTFA MRTFB MSANTD4 MSH2 MSI2 MSL3 MSS51 MSTN MTERF2 MTF1 MTF2 MTM1 MTMR10 MTMR2 MTRF1 MTRR MUSTN1 MVB12B MXI1 MXRA7 MXRA8 MYADML2 MYBPC1 MYBPC2 MYBPH MYCT1 MYF6 MYG1 MYH1 MYH2 MYH3 MYH4 MYH6 MYH7 MYH7B MYH8 MYL1 MYL11 MYL2 MYL3 MYL6B MYLIP MYLK2 MYLK3 MYO18B MYO1F MYOC MYOD1 MYOG MYOM1 MYOM2 MYOM3 MYOT MYOZ1 MYOZ2 MYOZ3 MYPN MZT2B NAA35 NAA60 NAB2 NACC1 NACC2 NANOS1 NAPEPLD NARS2 NAT10 NAV1 NCALD NCAM1 NCBP3 NCEH1 NCOR2 NDRG1 NDRG4 NDUFAF2 NDUFAF5 NDUFAF8 NEB NEDD4 NEDD4L NEK7 NEO1 NES NEU3 NEURL1 NEURL2 NEURL4 NEXN NFATC1 NFATC2 NFATC2IP NFKB2 NFKBIL1 NHEJ1 NIBAN1 NIBAN2 NID2 NIN NKD2 NKIRAS2 NLRC5 NMRK2 NOL3 NOM1 NOS1 NOSIP NOTCH4 NPEPL1 NPNT NR1D1 NR2F2 NR3C2 NR4A1 NR4A3 NRAP NRK NRP1 NSD3 NSL1 NSMAF NSMCE2 NSUN4 NSUN5 NT5C1A NT5C2 NT5DC3 NT5M NTMT1 NTMT2 NUAK1 NUBP2 NUBPL NUDT17 NUDT19 NUP133 NUP155 NUP37 NUP43 NUP58 NUPR2 NXN NXT1 OBSCN OBSL1 ODF2L OLFML2B OPA3 OPHN1 OR51E1 OR51E2 ORAI1 ORC3 OSBPL6 OSGEPL1 OTUD1 OTUD7B OXNAD1 P2RX5 P2RX6 P3H4 P4HA2 P4HA3 PACS1 PACS2 PADI2 PAFAH1B3 PAGR1 PAK1 PAK4 PALLD PANK2 PANK4 PANX2 PAPOLB PARM1 PARP3 PARVB PAWR PBDC1 PBRM1 PBX1 PCBP4 PCDHGA2 PCDHGA8 PCDHGB4 PCDHGC3 PCGF6 PCID2 PCNT PCNX4 PCOLCE2 PDE1A PDE2A PDE4A PDE4B PDE4C PDE4D PDE5A PDE7B PDE8B PDGFA PDGFB PDGFD PDGFRL PDIK1L PDK3 PDLIM7 PDP1 PDPN PDPR PDRG1 PDS5B PDSS1 PDSS2 PDZD2 PDZD9 PDZRN3 PEA15 PEAK1 PEBP4 PEDS1 PELI1 PERM1 PET117 PEX11A PFKFB3 PFKFB4 PFKM PFKP PFN2 PGAM2 PGD PGF PGM2L1 PGM5 PHACTR2 PHF12 PHF6 PHKA1 PHKG1 PHLDA3 PHOSPHO1 PHOSPHO2 PHTF2 PI15 PI16 PI4K2A PI4KB PIAS1 PIGS PIK3CB PIK3CG PITHD1 PITRM1 PITX3 PKD1 PKD2 PKDCC PKIG PKNOX1 PKNOX2 PLAAT1 PLAC9 PLAGL1 PLBD1 PLCB4 PLCD3 PLCE1 PLCG1 PLCL1 PLEKHA2 PLEKHF1 PLEKHH3 PLIN1 PLIN4 PLIN5 PLP2 PLPP7 PLSCR2 PLXDC1 PLXDC2 PLXNA1 PLXNC1 PMEPA1 PMP22 PMS1 PNCK PODN PODXL POGLUT1 POGLUT3 POGZ POLB POLL POLR1G POLR2J POLR2K POMK POPDC1 POPDC2 PPARGC1B PPEF1 PPFIA1 PPIC PPIE PPIP5K1 PPM1D PPM1F PPM1G PPM1J PPP1R12B PPP1R14A PPP1R14C PPP1R15A PPP1R1A PPP1R1B PPP1R27 PPP1R37 PPP1R3A PPP1R3D PPP1R9A PPP2R3B PPP2R3C PPP2R5B PPP6R2 PRAF2 PRC1 PRCP PRDM4 PRELP PREX2 PRKAA1 PRKAG3 PRKCA PRKCE PRKCH PRKCQ PRKD1 PRKG1 PRKX PRMT2 PRMT6 PROB1 PRPF18 PRPF6 PRR32 PRR33 PRR5 PRRX1 PRUNE1 PSKH1 PSTK PTDSS2 PTER PTGDR PTGER4 PTGIS PTK2 PTP4A3 PTPN1 PTPN14 PTPN3 PTPRR PTPRS PTX3 PUDP PUS10 PVALB PVR PXDN PYGM PYGO1 QPCT R3HCC1 R3HDM1 RAB23 RAB29 RAB35 RAB3IL1 RAB7B RABGGTA RABIF RAD9B RAET1G RAI14 RALA RALGAPA1 RANBP10 RAPGEF1 RAPGEF6 RAPSN RARG RASD1 RASGRF2 RASIP1 RB1 RBFOX1 RBFOX2 RBM20 RBM24 RBM38 RBM48 RBSN RCOR3 RCSD1 RDH5 REEP1 RELL1 REM1 RERE RET RETREG1 REV1 RFC2 RFC4 RFLNB RFTN2 RFX7 RFXAP RGCC RGMA RGS3 RHBDD3 RHOBTB2 RHOF RHOQ RIC8A RILPL1 RIMKLB RIOX1 RIPK2 RIPOR1 RMI1 RNASE1 RNASEH2B RNF111 RNF121 RNF122 RNF157 RNF166 RNF168 RNF207 RNF214 RNF217 RNF25 RNF34 RP9 RPAP3 RPL26L1 RPL36A RPL3L RPP25L RPP38 RPRD1A RPS6KA1 RPS6KA2 RPS6KB2 RPS6KC1 RRAD RRAGD RRAS RSAD1 RSBN1 RSBN1L RSF1 RSKR RSPO2 RTCA RTN2 RTP3 RUFY1 RUSC2 RXRB RXYLT1 RYR1 S100A1 S100A4 S100G SAMD1 SAMD11 SAMD8 SAMSN1 SAMTOR SATB1 SBF1 SCAMP1 SCARA5 SCD5 SCHIP1 SCIN SCMH1 SCN1B SCN3B SCN4A SCN4B SCRIB SCUBE2 SCX SDE2 SDHAF1 SEC14L1 SEC31B SECISBP2L SEL1L3 SELENON SEMA3B SEMA3C SEMA3F SEMA3G SEMA4D SEMA6A SEMA6C SEMA7A SENP1 SEPTIN1 SERAC1 SERGEF SERPINB6 SERPINE2 SETBP1 SETD7 SFR1 SFRP4 SFXN3 SGCA SGCB SGCD SGCG SGK3 SH3BGR SH3PXD2A SHARPIN SHISA2 SHISA4 SHQ1 SHROOM4 SIAH1 SIN3A SIPA1 SIRAL1 SIRT4 SIVA1 SIX1 SIX2 SIX4 SLAMF7 SLBP SLC12A2 SLC12A4 SLC16A3 SLC16A5 SLC18B1 SLC1A3 SLC1A4 SLC1A5 SLC22A16 SLC25A12 SLC25A24 SLC25A26 SLC25A32 SLC25A43 SLC26A2 SLC27A1 SLC29A2 SLC2A12 SLC2A3 SLC2A4 SLC2A8 SLC30A4 SLC31A2 SLC35A4 SLC35F6 SLC38A1 SLC38A9 SLC39A10 SLC4A7 SLC60A1 SLC61A1 SLC66A3 SLC6A8 SLC7A1 SLC7A4 SLC7A8 SLC8A1 SLC8A3 SLC9A2 SLC9A5 SLC9D1 SLCO5A1 SLF1 SLIT3 SLN SMAD7 SMARCD3 SMC4 SMCO1 SMG6 SMIM3 SMN2 SMPD4 SMPX SMTN SMTNL1 SMTNL2 SMUG1 SMYD1 SNAPC3 SNAPC5 SNTA1 SNX11 SNX15 SNX18 SNX21 SNX27 SOCS7 SOX18 SOX6 SPAST SPATA2 SPATA25 SPATA6 SPATA7 SPECC1 SPECC1L SPEG SPINT2 SPOCK2 SPSB1 SPTB SPX SRBD1 SRF SRL SRPK3 SRRT SRSF12 SSBP2 SSH2 SSX2IP ST6GALNAC2 ST6GALNAC4 ST7 ST8SIA4 ST8SIA5 STAC3 STAMBP STAMBPL1 STARD3NL STARD9 STAU2 STK24 STK38 STMN1 STN1 STRIP1 STRN4 STX18 STYXL2 SUGP1 SULF1 SULF2 SUN1 SYNC SYNGR1 SYNJ2 SYNM SYNPO SYNPO2 SYNPO2L SYPL2 TAB3 TACC2 TADA1 TADA3 TAF3 TAF4 TAF5 TAF5L TAF9B TAFAZZIN TAGLN3 TAMALIN TANC2 TAP1 TARBP1 TATDN2 TBC1D1 TBC1D10B TBC1D12 TBC1D16 TBC1D4 TBCC TBCE TBKBP1 TBX15 TCEAL1 TCEANC TCEANC2 TCF15 TCF20 TCF4 TDRD3 TEAD1 TEAD4 TECRL TERF1 TESK1 TEX10 TFB1M TFDP1 TFEB TGFB1I1 TGFB2 TGFB3 THADA THAP2 THAP4 THAP6 THAP7 THBS2 THBS4 THOC3 THTPA THY1 TIGD5 TIMELESS TIMM22 TIMM29 TIMP2 TIMP4 TJAP1 TLN2 TLR4 TM2D2 TM2D3 TMCO6 TMEM106C TMEM107 TMEM11 TMEM117 TMEM120B TMEM131L TMEM134 TMEM141 TMEM143 TMEM156 TMEM161A TMEM161B TMEM164 TMEM165 TMEM170B TMEM182 TMEM185B TMEM201 TMEM204 TMEM225B TMEM233 TMEM234 TMEM242 TMEM266 TMEM38A TMEM51 TMEM52 TMEM60 TMOD1 TMOD4 TMX3 TNFAIP2 TNFAIP6 TNFRSF12A TNFSF12 TNK2 TNMD TNNC1 TNNC2 TNNI1 TNNI2 TNNT1 TNNT2 TNNT3 TNRC18 TNRC6C TNXB TOGARAM1 TOMM20L TOMM7 TP53 TP53I3 TP53INP2 TP63 TPPP2 TPPP3 TPRA1 TPRKB TRAF5 TRAPPC11 TRAPPC2 TRARG1 TRDMT1 TRDN TRIM16 TRIM33 TRIM37 TRIM45 TRIM54 TRIM55 TRIM63 TRIM68 TRIM7 TRIM72 TRIO TRIP10 TRMT1 TRMT112 TRMT2A TRMT61A TRPS1 TRPT1 TRUB2 TSC2 TSC22D1 TSPAN17 TSPAN18 TSPAN4 TSPYL5 TSTD2 TTC4 TTC5 TTC9 TTC9C TTF2 TTI2 TTL TTLL1 TTLL7 TUBB6 TUBGCP4 TWSG1 TXLNB TYW1 TYW2 UBALD1 UBE2A UBE2C UBE2D1 UBE2E3 UBE2O UBE2QL1 UBE2T UBTD1 UCHL1 UCK2 UCP3 UIMC1 UNC45B UNC93A UNG UPF3B UPRT URGCP URM1 USP13 USP2 USP21 USP45 USP46 USP54 VAMP5 VASH1 VAV1 VCAN VEGFB VGLL2 VIPAS39 VIT VLDLR VPS11 VPS18 VPS36 VPS39 VPS72 VRK1 VRK3 VWF WASF2 WASHC3 WDR17 WDR18 WDR44 WDR47 WDR70 WDR73 WFDC1 WFIKKN2 WIPF1 WIPF3 WIPI1 WLS WNK2 WWTR1 XG XIRP1 XIRP2 XPA XRCC6 YAE1 YAF2 YIPF7 YJU2B ZBTB1 ZBTB10 ZBTB17 ZBTB18 ZBTB4 ZBTB43 ZBTB47 ZBTB48 ZBTB7A ZC3H14 ZC3HC1 ZCCHC10 ZCCHC4 ZDHHC17 ZDHHC2 ZDHHC21 ZDHHC23 ZDHHC3 ZDHHC6 ZEB1 ZFHX4 ZFP64 ZFP69 ZFYVE1 ZHX2 ZKSCAN8 ZMAT3 ZMAT5 ZMIZ1 ZMYM1 ZMYM4 ZMYND8 ZNF140 ZNF142 ZNF143 ZNF177 ZNF181 ZNF184 ZNF219 ZNF23 ZNF281 ZNF292 ZNF317 ZNF335 ZNF354A ZNF384 ZNF385D ZNF394 ZNF397 ZNF423 ZNF432 ZNF436 ZNF444 ZNF445 ZNF451 ZNF462 ZNF503 ZNF512 ZNF524 ZNF527 ZNF532 ZNF557 ZNF568 ZNF570 ZNF596 ZNF599 ZNF628 ZNF641 ZNF672 ZNF7 ZNF703 ZNF705A ZNF750 ZNF76 ZNF774 ZNF786 ZNF787 ZNF821 ZNF839 ZNF853 ZNF93 ZNRD2 ZNRF1 ZSCAN31 ZZEF1

Column: Table_2.XLSX-Table_S9-Unnamed_2
Caption: MAD value of top300, and functional enrichment analysis was performed: RL (3,700 rumen-specific genes, **Supplementary Table S5**)  Click here for additional data file
Genes (731): A1BG A1CF AADAC ABCB11 ABCB4 ABCC2 ABCC6 ABCG5 ABCG8 ABHD17C ABLIM2 ABTB2 ACBD4 ACKR5 ACMSD ACOT12 ACSM2B ACSM3 ACSM5 ACTL6A ADCK2 ADH1C ADH4 ADH6 AFM AGBL5 AGMAT AGXT AGXT2 AHSG AK8 AKAP7 AKR1B10 AKR1C3 AKR1D1 ALB ALDH8A1 ALDOB ALG3 ALG5 ALG9 ALOX15B ALPL AMBP AMDHD1 ANAPC10 ANGPTL6 ANK3 ANKS4B ANXA9 AOAH AP1S3 APCS APELA APOA2 APOA4 APOA5 APOB APOC2 APOC3 APOC4 APOF APOH APTX AQP11 AQP8 AQP9 ARFIP2 ARG1 ARHGAP24 ARHGEF19 ARHGEF38 ARHGEF5 ARSG ASCL1 ASPG ATP2B2 ATP6V0E2 ATP7B ATP8B3 B3GALT4 B4GAT1 BACE2 BAIAP2L2 BANF2 BBOX1 BHLHA15 BHMT BHMT2 BMP10 BMPER BRCA1 BTD C1QTNF12 C1RL C4BPA C4BPB C5 C6 C8A C8B C9 CA13 CA14 CA3 CAMSAP3 CATSPERQ CBLL1 CCDC134 CCDC149 CCDC198 CCDC42 CCL3 CCL5 CD180 CD22 CDA CDCA2 CDH17 CDH2 CDHR5 CDK5RAP1 CELF6 CES1 CES2 CES3 CFHR5 CGN CHDH CHEK1 CHIA CHRD CHRNE CHST13 CIDEB CLDN1 CLDN14 CLDN2 CLDN7 CLEC1B CLEC4F CLEC6A CLPP CMYA5 COL10A1 COLEC10 COLEC11 CPB2 CPEB3 CPN1 CPN2 CPQ CPS1 CPT1B CRB3 CRCP CREB3L3 CRIP3 CRLF3 CRP CRYBG2 CRYM CTDSPL CUTC CXCL10 CXCL9 CYP11A1 CYP1A2 CYP26A1 CYP2C18 CYP2C19 CYP2E1 CYP3A5 CYP4A11 CYP4A22 CYP4F2 CYP7A1 DAO DAPK2 DARS2 DCDC2 DDAH1 DDC DDX10 DENND2D DERL3 DIRAS3 DLG3 DMGDH DNAJC16 DNAJC22 DNASE1L3 DNASE2B DOK4 DPAGT1 DPH1 DPYS DRC4 DSG2 DSP ECEL1 ECT2L EHD3 ELF3 ELMO3 ELMOD2 ELOVL2 EML6 ENPP3 ENTPD8 EP400 EPB41L4B EPCAM EPHA1 EPPK1 ERBB3 ERF ESF1 ESPN ESRP2 ETNK2 EXOC3L2 F10 F11 F12 F13B F2 F5 F7 FAAH FABP1 FADS6 FAM149A FAM221A FAM234B FARP2 FARS2 FASTKD3 FBP2 FCER2 FETUB FGA FGB FGD3 FGF12 FGF21 FGFR2 FGFR3 FGFR4 FICD FKRP FMO1 FMO2 FOLR1 FOLR3 FOXA2 FOXA3 FPGT FTCD FTCDNL1 FZD5 G6PC1 GAREM1 GAS2 GATA4 GBA3 GC GCGR GDF2 GGT1 GIN1 GINS1 GJB1 GK GK5 GLDC GLP2R GLT1D1 GLTPD2 GLYATL3 GOLT1A GP1BA GPATCH2 GPATCH4 GPBAR1 GPC4 GPLD1 GPR143 GPR37 GPR39 GPRIN3 GPS1 GRAMD4 GRB14 GRB7 GRK4 GRTP1 GSPT2 GSTA3 GSTZ1 GTF3A GYPB GYS2 HAAO HABP2 HAL HAMP HAND2 HAO1 HAO2 HBB HDAC10 HDDC3 HELB HGD HGFAC HHIP HJV HMGCS2 HNF1A HNF4G HOOK1 HPF1 HPN HPX HRG HSD17B13 HSD17B14 HSD17B2 HSD17B6 IDO2 IFITM3 IGFALS IGFBP1 IGSF11 IGSF5 IHH IL1B IL1R2 IL1RN IL20RA IL31RA IL7 ILDR2 IMPACT INHBA INHBC INHBE INMT IRF6 ITIH1 ITIH2 ITIH4 IYD JAKMIP2 KAT8 KBTBD6 KCNH3 KCNJ4 KCTD14 KCTD21 KEL KIAA0753 KIAA2012 KIF12 KIF16B KIF23 KLHL13 KLKB1 KMO KNG1 KRT18 KRT8 KYNU LAMB3 LCN2 LDB3 LDHD LECT2 LEPR LGALS2 LGI4 LIPC LIPH LMNB2 LMTK2 LNX2 LRAT LRRC19 LRRC2 LRRC20 LYPLA2 LYPLAL1 LYSMD3 MAB21L3 MAIP1 MAP2 MAP2K4 MAP3K13 MAP3K15 MAP3K7 MAP7 MARCO MAST3 MAT1A MBL2 MBLAC2 MCOLN2 MED18 MEP1B METTL27 MFSD2A MGAM MIOX MIX23 MKRN2OS MMAA MOGAT1 MOSPD1 MOXD1 MPI MPND MPZL2 MPZL3 MRAP MRPS17 MSH3 MT1A MT1E MTG2 MTIF2 MTIF3 MTMR9 MTTP MYCL MYO5B NAALAD2 NADK2 NAE1 NAGS NEBL NECAB2 NEK4 NETO2 NFXL1 NGFR NLN NOPCHAP1 NOTUM NPHP3 NR0B2 NR1H4 NR1I2 NR1I3 NR2C1 NR5A2 NRCAM NRG2 NTN5 NUDT12 NUDT5 NUF2 NUGGC OCRL ODAD2 OIT3 ONECUT1 ONECUT2 ORM1 OSCP1 OSGIN1 OTC P2RY1 P2RY2 PAH PALM3 PAQR3 PAQR5 PARD6B PARP2 PBLD PCDH19 PCTP PEX7 PGAP1 PIBF1 PIGH PIGM PIGN PIGR PIGZ PIK3C2G PKD1L3 PKIA PKLR PKP2 PLA2G12B PLCD4 PLEK PLEKHA3 PLEKHA8 PLEKHG6 PLG PLLP PLS1 POC1B POLK POLR3C POLR3F POMGNT2 POMT2 PON1 POP4 PPCDC PPDPFL PPP1R8 PPP2R2B PRCC PRDM15 PRG4 PRIM2 PRKCZ PRLR PROC PRODH2 PROX1 PROZ PRRG3 PRRG4 PTPN18 PTPRZ1 PUS3 RAB11FIP4 RAB17 RAB3IP RAD21L1 RADX RAMP3 RARB RASL10B RASSF6 RASSF7 RBKS RBP5 RDH16 REEP4 RGS14 RGSL1 RHBG RIMS1 RIOX2 RMDN2 RNASE12 RNF128 RNF44 ROBO2 RORC ROS1 RPRD2 RPS6KA6 S1PR5 SAA2 SAA4 SALL1 SAV1 SCAF4 SDCBP2 SEC14L2 SEC14L3 SEC14L4 SEC14L6 SELL SEMA4B SEMA4G SERPINA1 SERPINA10 SERPINA11 SERPINA6 SERPINA7 SERPINC1 SERPIND1 SERPINF2 SERPINI2 SH3RF2 SHBG SHROOM1 SIGLEC5 SLC10A5 SLC10A7 SLC13A2 SLC13A5 SLC16A10 SLC16A6 SLC17A1 SLC17A2 SLC17A3 SLC17A4 SLC19A3 SLC1A2 SLC22A1 SLC22A15 SLC22A23 SLC22A5 SLC22A7 SLC22A9 SLC23A1 SLC25A42 SLC25A47 SLC25A48 SLC26A1 SLC26A8 SLC27A2 SLC27A5 SLC27A6 SLC2A10 SLC2A2 SLC30A10 SLC33A1 SLC35A3 SLC35D2 SLC38A7 SLC39A5 SLC4A1 SLC5A1 SLC6A11 SLC7A9 SLCO1A2 SLCO1B3 SLCO4C1 SMPDL3B SNX24 SOAT2 SOHLH2 SOS1 SOWAHB SPTLC3 SPTSSB STAB2 STAP1 STAP2 STARD10 STRIP2 STYXL1 SULT1C3 SULT1C4 SULT1E1 SULT2A1 SUN3 SUSD2 SYBU SYCE1 TAT TBATA TCEA3 TDO2 TDRD10 TEX12 TFR2 TGDS THAP9 THNSL1 TJP3 TKFC TM4SF20 TM4SF4 TM4SF5 TM6SF2 TMC7 TMEM150B TMEM169 TMEM171 TMEM184A TMEM187 TMEM25 TMEM37 TMEM45B TMEM62 TMEM82 TMEM86B TMPRSS2 TMPRSS6 TMT1B TMUB1 TOM1L1 TOR1A TPD52L1 TPH1 TRAF4 TREH TRIB3 TRIM32 TRIM6 TRMO TRMT6 TSPAN33 TTC39B TTYH2 TUBA1C TUBA4A TUBA8 TUBB4A UBXN2B UBXN8 UGT1A1 UGT1A6 UGT2A1 UGT2B10 UGT3A2 UHRF1 UNC5CL UPB1 UPP2 URAD USF3 USP18 VEPH1 VIPR1 VSTM5 VTN WEE1 WFDC2 XXYLT1 XYLB YLPM1 ZBP1 ZBTB41 ZBTB9 ZC3H12D ZDHHC15 ZNF385B ZNRF3

Column: Table_2.XLSX-Table_S10-Unnamed_2
Caption: MAD value of top300, and functional enrichment analysis was performed: RL (3,700 rumen-specific genes, **Supplementary Table S5**)  Click here for additional data file
Genes (1618): AAK1 AASDHPPT ABCA9 ABCB6 ABCC1 ABCC9 ABHD11 ABHD17B ABHD8 ABI1 ABITRAM ABL1 ABRACL ACER3 ACKR3 ACOT9 ACP4 ACSS1 ACTG2 ACTR1B ACTR3B ACVRL1 ACYP1 ADAM15 ADAM19 ADAM33 ADAMTS2 ADAMTS9 ADAMTSL3 ADAMTSL4 ADAMTSL5 ADARB1 ADCY6 ADCY9 ADGRG1 ADIG ADIPOQ ADIPOR1 ADIRF ADORA2B ADPRS AGGF1 AGO1 AGTPBP1 AHDC1 AJM1 AK1 AK6 AKAP12 AKR1B1 ALG10 ALKBH3 ALKBH8 ALMS1 ALPK3 ALS2CL AMOT AMOTL1 AMPD3 ANGPTL1 ANKIB1 ANKRA2 ANKRD10 ANKRD13A ANKRD23 ANKRD33B ANKRD39 ANKRD52 ANKRD9 ANKS1A ANO10 ANO8 ANP32E ANTKMT ANTXR1 ANXA8L1 AP4E1 AP5Z1 APBB1 APLF APOD APOLD1 AQP7 ARB2A ARF4 ARHGAP10 ARHGAP18 ARHGAP19 ARHGAP30 ARHGAP45 ARHGEF25 ARHGEF3 ARHGEF40 ARID2 ARID4B ARL8A ARMC12 ARMC8 ARMCX1 ARRB1 ARRDC1 ARRDC2 ARRDC4 ARVCF ASB1 ASB2 ASB7 ATAD2B ATF7 ATG10 ATG14 ATG4A ATG4D ATN1 ATP2B4 ATP7A ATXN7L1 AVEN AXIN1 B4GALT2 B4GALT4 B4GALT5 B9D2 BABAM1 BBS5 BCL10 BCL2 BCL2L1 BCL2L12 BCL6B BCL7A BCL7B BCL9L BDH1 BHLHE41 BLOC1S2 BMP5 BNC2 BNIP2 BOD1 BRD3 BRF1 BRF2 BRMS1L BRWD3 BSCL2 BTBD10 BTBD3 BTBD7 BTG3 BTNL9 C1QTNF3 C3AR1 C5AR2 CAAP1 CABIN1 CACHD1 CACTIN CACUL1 CALHM5 CALN1 CAMK1D CAMK2G CAMKMT CAMTA2 CAP2 CAPG CAPN6 CARNS1 CARS1 CASD1 CASKIN2 CASTOR2 CAVIN3 CBFA2T3 CBL CBR3 CCDC106 CCDC138 CCDC22 CCDC28B CCDC3 CCDC32 CCDC43 CCDC69 CCDC8 CCDC85A CCDC88A CCDC88C CCDC9 CCDC9B CCL2 CCL21 CCN2 CCN3 CCND2 CCNE1 CCNG2 CCNK CCNT2 CCP110 CCR1 CCSER2 CD109 CD2 CD200 CD247 CD34 CD9 CDAN1 CDC14A CDC23 CDC42EP2 CDC42EP3 CDH11 CDH13 CDK14 CDK17 CDK5 CDKAL1 CDKN1C CDKN2C CENPI CEP104 CEP162 CEP170 CEP19 CEP20 CEP290 CEP57 CEP68 CEP76 CEP83 CEP85L CFAP20 CFDP1 CHAC2 CHD1L CHD3 CHD7 CHD8 CHI3L1 CHM CHMP3 CHMP4A CHN1 CHRNA3 CIART CIB2 CIC CIDEC CIITA CIP2A CIZ1 CKAP5 CKS2 CLASP1 CLIC2 CLIC5 CLIP4 CLN6 CMC4 CMTM7 CNN1 CNP CNST CNTN1 CNTROB COL15A1 COL5A1 COL5A3 COLEC12 COMMD8 COPS7B COX10 COX4I2 CPA3 CPE CPXM1 CRACD CREB1 CREB5 CRISPLD2 CRNKL1 CRTAP CRY1 CRYBG3 CRYZL1 CSF1 CSGALNACT2 CSRNP2 CTBP2 CTNNAL1 CTPS2 CUEDC1 CUL2 CUTA CUX1 CWC27 CXCL14 CXCR4 CYB5R4 CYBB CYBRD1 CYP21A2 CYS1 CYTH1 CYTH3 CYYR1 CZIB DAAM2 DAGLB DAPK3 DBN1 DBNDD1 DBNDD2 DCAF10 DCHS1 DCP1B DCTN3 DCUN1D2 DDAH2 DDIT4L DDR1 DDR2 DDX19B DDX28 DEF8 DENND10 DESI2 DGCR8 DHX16 DIP2B DIPK2B DIXDC1 DKK2 DKK3 DLAT DLG2 DLGAP4 DLL4 DMAC2 DMPK DMWD DNAAF5 DNAJA4 DNAJC18 DNAJC21 DNAJC9 DNASE1 DNLZ DNM1 DNMT3A DNTTIP1 DOCK10 DOCK6 DOCK8 DOCK9 DOK5 DOK7 DOT1L DPH5 DPYSL3 DRC11L DROSHA DSE DSTYK DTNA DTX2 DTX4 DUSP22 DUSP7 DUSP8 DUT DVL3 DYRK1B DZIP3 E2F6 EAPP EBF1 EBF2 EBF3 ECSIT EDC4 EEF1AKMT1 EEIG2 EFEMP1 EFEMP2 EFHD1 EGFLAM EGR1 EHBP1L1 EHD2 EHD4 EIF2AK4 EIF2D EIF4E2 EIF4E3 EIF4ENIF1 EIF4G3 ELK3 ELMO2 ELMOD3 ELN ELOC EME2 EMILIN2 EMILIN3 EML3 EMP1 EMP3 ENAH ENDOD1 ENDOG ENPP4 ENTR1 EPDR1 EPG5 EPN2 ERCC5 ESCO1 ESS2 ESYT1 ETV3 EVI2A EVI2B EVI5L EXOC3 EXOC6B EXOC7 EXOSC2 EXOSC7 EZH1 F13A1 F3 FAAP24 FABP4 FABP5 FADS3 FAM107A FAM120B FAM131A FAM13A FAM13C FAM151B FAM168B FAM177A1 FAM180B FAM185A FAM193A FAM20B FAM222B FAM241A FAM25A FAM43A FAM76A FAM78A FAM89B FANCC FANCE FANCM FAP FAR1 FAS FASTK FASTKD1 FAT4 FBH1 FBLIM1 FBLN1 FBLN2 FBLN5 FBN1 FBXL15 FBXO17 FBXO28 FBXO32 FBXO34 FBXO38 FBXO45 FBXO6 FBXW4 FBXW7 FCHO2 FEM1C FGF2 FGFR1 FHIP2B FHL3 FHL5 FHOD1 FHOD3 FILIP1 FILIP1L FKBP10 FLCN FLI1 FLNC FLRT2 FLT3LG FMNL3 FMOD FNDC1 FNDC10 FNTB FOS FOSB FOXJ2 FOXK1 FOXO4 FOXP1 FRA10AC1 FRAT2 FRMD4A FRMD6 FSCN1 FSD1L FUT8 FXYD5 FZD6 FZD7 G2E3 G6PD GAB2 GABPB2 GALNT10 GALNT16 GALNT2 GALNT7 GANC GARRE1 GARS1 GAS1 GAS6 GAS7 GEM GEMIN7 GFOD1 GFPT2 GFRA1 GGPS1 GGTA1 GID4 GIGYF1 GIT1 GJA1 GJC1 GLIPR1 GLIPR2 GLMN GLS GLT8D2 GMEB2 GMNN GNA12 GNB1L GNB4 GNG7 GNPDA2 GNPTAB GOLM1 GON4L GON7 GPD1L GPD2 GPIHBP1 GPM6B GPN3 GPR137 GPR146 GPR153 GPR155 GPRC5B GPSM2 GPT GRAMD1A GSE1 GSKIP GTF2F2 GTF2H4 GTF3C4 GTPBP10 GTPBP8 GUCY1A1 GUCY1B1 GUF1 GYG1 GYS1 H2AC21 H2BC8 H3C10 H3C12 H3C6 H3C8 HAUS3 HBEGF HCFC1 HCFC2 HDAC4 HDAC7 HDAC9 HDDC2 HDGFL3 HDHD5 HECA HEG1 HERC3 HEY1 HIC1 HIGD1B HIP1 HIVEP2 HK2 HMBOX1 HMMR HOMER3 HOOK2 HOXA9 HOXC6 HOXC8 HOXC9 HOXD8 HOXD9 HPS3 HPS5 HRCT1 HSF2 HSPA12B HSPA2 HSPB3 HSPB6 HSPBP1 HUS1 ICOSLG ID4 IDO1 IFT25 IFT27 IFT74 IFT80 IGDCC4 IGF1R IGFBP5 IGFBP6 IGIP IL11RA IL27RA IL32 IL33R IMMP1L INAFM2 INO80 INO80B INPP4A INPP4B INSL6 INSYN1 INTS12 INTS4 IPPK IQANK1 IQSEC1 IRAG1 IRAK2 IRGQ ISLR ITGA11 ITGA5 ITGB1BP1 ITGB1BP2 ITGBL1 ITIH5 ITPRIPL1 ITPRIPL2 JADE1 JAG2 JAZF1 JMY JPT1 JRKL KBTBD4 KCNAB1 KCNB1 KCNE3 KCNJ8 KCTD15 KCTD6 KERA KIAA0408 KIAA0513 KIAA0586 KIAA1143 KIAA1217 KIF13A KIF22 KIF27 KIF3A KIT KITLG KLC2 KLC4 KLF13 KLF2 KLF4 KLF7 KLHDC10 KLHL11 KLHL12 KLHL20 KLHL28 KLHL8 KPNA3 KPTN KSR1 LAMB2 LARP4B LATS1 LBH LDAF1 LDB1 LDLRAD4 LETMD1 LGALS3 LHFPL2 LIG4 LIMD1 LIMD2 LIMS1 LIN54 LIPE LMBR1L LMCD1 LMOD1 LNPK LOX LOXL1 LOXL2 LPAR1 LPL LRCH3 LRP12 LRP4 LRRN1 LRRN3 LRRN4CL LSM5 LSMEM2 LSP1 LTBP3 LTBP4 LVRN LXN LYAR LYNX1 LYRM1 LYRM9 LZTR1 LZTS2 MAFF MAFG MAL MAN1C1 MAN2A2 MAP1A MAP1B MAP2K7 MAP3K10 MAP3K20 MAP3K3 MAP4K5 MAPK12 MAPK3 MAPRE2 MAPRE3 MARCHF3 MARVELD1 MAST2 MATN2 MBP MCAM MCM10 MCU MDFIC ME1 ME3 MED22 MED24 MED30 MEDAG MEF2A MEF2C MEF2D MEOX2 MEST METAP1 METTL25B METTL3 METTL6 MEX3C MFAP3 MFAP4 MFAP5 MFGE8 MFSD11 MGAT4A MICAL3 MICU3 MIDN MIEF2 MIER3 MIGA1 MINDY1 MINDY2 MIOS MISP3 MLF1 MLH1 MLLT3 MLXIP MMD MME MMP16 MMRN1 MMS19 MN1 MOB2 MORC2 MPHOSPH8 MPHOSPH9 MPRIP MPZ MRC2 MRPL10 MRPL21 MRPL3 MRPL55 MRPS21 MRPS22 MRPS27 MRPS6 MRTFA MRTFB MSH2 MSI2 MSL3 MSS51 MTERF2 MTF1 MTF2 MTM1 MTMR10 MTRF1 MTRR MUSTN1 MVB12B MXI1 MXRA7 MXRA8 MYBPH MYCT1 MYG1 MYLIP MYLK3 MYO1F MYOC MYOM1 MYOZ2 MZT2B NAA35 NAA60 NAB2 NACC1 NACC2 NARS2 NAT10 NAV1 NCALD NCBP3 NCEH1 NCOR2 NDRG1 NDRG4 NDUFAF2 NDUFAF5 NDUFAF8 NEDD4 NEDD4L NEK7 NEO1 NES NEU3 NEURL1 NEURL4 NEXN NFATC1 NFATC2 NFATC2IP NFKB2 NFKBIL1 NHEJ1 NIBAN1 NIBAN2 NID2 NIN NKD2 NKIRAS2 NLRC5 NOL3 NOM1 NOSIP NOTCH4 NPEPL1 NPNT NR1D1 NR2F2 NR3C2 NR4A1 NR4A3 NRK NRP1 NSD3 NSL1 NSMAF NSMCE2 NSUN4 NSUN5 NT5C2 NT5DC3 NT5M NTMT1 NUAK1 NUBP2 NUBPL NUDT19 NUP133 NUP155 NUP37 NUP58 NUPR2 NXN NXT1 OBSL1 ODF2L OLFML2B OPA3 OPHN1 ORC3 OSBPL6 OSGEPL1 OTUD1 OTUD7B OXNAD1 P2RX6 P3H4 P4HA2 P4HA3 PACS1 PACS2 PADI2 PAFAH1B3 PAGR1 PAK1 PALLD PANK2 PANK4 PARM1 PARP3 PARVB PAWR PBDC1 PBRM1 PBX1 PCBP4 PCDHGA2 PCDHGA8 PCDHGB4 PCDHGC3 PCID2 PCNT PCNX4 PCOLCE2 PDE1A PDE2A PDE4A PDE4B PDE5A PDE7B PDGFA PDGFB PDGFD PDGFRL PDIK1L PDK3 PDLIM7 PDP1 PDPN PDPR PDRG1 PDS5B PDSS1 PDZD2 PDZRN3 PEA15 PEAK1 PEDS1 PELI1 PET117 PEX11A PFKFB3 PFKFB4 PFKM PFKP PFN2 PGAM2 PGD PGF PGM2L1 PGM5 PHACTR2 PHF12 PHF6 PHKG1 PHLDA3 PHOSPHO2 PHTF2 PI15 PI16 PI4K2A PI4KB PIAS1 PIGS PIK3CB PIK3CG PITHD1 PITRM1 PKD1 PKD2 PKDCC PKIG PKNOX2 PLAC9 PLAGL1 PLBD1 PLCB4 PLCD3 PLCE1 PLCG1 PLCL1 PLEKHA2 PLEKHF1 PLEKHH3 PLIN1 PLIN4 PLIN5 PLP2 PLSCR2 PLXDC1 PLXDC2 PLXNA1 PLXNC1 PMEPA1 PMP22 PMS1 PODN PODXL POGLUT1 POGLUT3 POLB POLL POLR1G POLR2J POLR2K POMK PPARGC1B PPFIA1 PPIC PPIE PPIP5K1 PPM1D PPM1F PPM1G PPP1R12B PPP1R14A PPP1R15A PPP1R1A PPP1R1B PPP1R37 PPP2R3B PPP2R3C PPP2R5B PPP6R2 PRAF2 PRDM4 PRELP PREX2 PRKAA1 PRKAG3 PRKCA PRKCE PRKCH PRKCQ PRKD1 PRKG1 PRKX PRMT2 PRMT6 PRPF18 PRPF6 PRR33 PRR5 PRRX1 PSKH1 PTDSS2 PTER PTGDR PTGER4 PTGIS PTK2 PTPN1 PTPN14 PTPRS PTX3 PUDP PUS10 PVALB PVR PXDN PYGO1 QPCT RAB23 RAB35 RAB3IL1 RAB7B RABIF RAI14 RALA RALGAPA1 RANBP10 RAPGEF1 RAPGEF6 RARG RASD1 RASGRF2 RASIP1 RB1 RBFOX2 RBM38 RBM48 RBSN RCOR3 RCSD1 RDH5 REEP1 RELL1 REM1 RERE RET RETREG1 REV1 RFC2 RFC4 RFLNB RFTN2 RFX7 RGCC RGMA RGS3 RHBDD3 RHOF RHOQ RIC8A RILPL1 RIMKLB RIOX1 RIPK2 RIPOR1 RMI1 RNASE1 RNASEH2B RNF111 RNF121 RNF122 RNF157 RNF166 RNF168 RNF217 RNF25 RNF34 RP9 RPAP3 RPL26L1 RPL36A RPP25L RPP38 RPS6KA1 RPS6KA2 RPS6KB2 RPS6KC1 RRAD RRAS RSAD1 RSBN1 RSBN1L RSF1 RSKR RTCA RUFY1 RUSC2 RXRB RXYLT1 S100A1 S100A4 S100G SAMD8 SAMSN1 SAMTOR SATB1 SBF1 SCAMP1 SCARA5 SCIN SCMH1 SCRIB SCUBE2 SDE2 SDHAF1 SEC14L1 SEC31B SECISBP2L SELENON SEMA3B SEMA3C SEMA3F SEMA3G SEMA4D SEMA6A SEMA7A SENP1 SEPTIN1 SERGEF SERPINB6 SERPINE2 SETBP1 SETD7 SFR1 SFRP4 SFXN3 SGCB SGCD SGK3 SH3BGR SH3PXD2A SHARPIN SHISA4 SHQ1 SHROOM4 SIAH1 SIN3A SIPA1 SIRAL1 SIRT4 SIVA1 SIX1 SLAMF7 SLBP SLC12A2 SLC12A4 SLC16A3 SLC16A5 SLC18B1 SLC1A3 SLC1A4 SLC1A5 SLC25A12 SLC25A24 SLC25A26 SLC25A32 SLC26A2 SLC27A1 SLC29A2 SLC2A3 SLC2A4 SLC2A8 SLC30A4 SLC31A2 SLC35A4 SLC35F6 SLC38A1 SLC38A9 SLC39A10 SLC4A7 SLC60A1 SLC61A1 SLC66A3 SLC6A8 SLC7A1 SLC7A4 SLC7A8 SLC8A1 SLC9D1 SLF1 SLIT3 SMAD7 SMARCD3 SMC4 SMG6 SMIM3 SMN2 SMPD4 SMTN SMUG1 SNAPC3 SNAPC5 SNTA1 SNX11 SNX18 SNX21 SNX27 SOCS7 SOX18 SPAST SPATA6 SPATA7 SPECC1 SPECC1L SPINT2 SPOCK2 SPSB1 SRBD1 SRF SRRT SSBP2 SSH2 ST6GALNAC2 ST6GALNAC4 ST7 ST8SIA4 ST8SIA5 STAMBP STARD3NL STARD9 STK24 STK38 STMN1 STN1 STRIP1 STRN4 STX18 SUGP1 SULF1 SULF2 SUN1 SYNC SYNM SYNPO SYNPO2 TAB3 TADA1 TADA3 TAF3 TAF4 TAF5L TAF9B TAFAZZIN TAP1 TARBP1 TATDN2 TBC1D1 TBC1D10B TBC1D16 TBC1D4 TBCC TBCE TBKBP1 TBX15 TCEAL1 TCEANC TCEANC2 TCF15 TCF20 TCF4 TDRD3 TEAD1 TEAD4 TERF1 TEX10 TFB1M TFDP1 TFEB TGFB1I1 TGFB2 TGFB3 THADA THAP2 THAP4 THAP7 THBS2 THBS4 THOC3 THTPA THY1 TIGD5 TIMM22 TIMM29 TIMP2 TIMP4 TJAP1 TLN2 TLR4 TM2D2 TM2D3 TMCO6 TMEM106C TMEM107 TMEM11 TMEM131L TMEM134 TMEM141 TMEM156 TMEM161B TMEM164 TMEM165 TMEM170B TMEM182 TMEM185B TMEM201 TMEM204 TMEM225B TMEM234 TMEM266 TMEM51 TMEM52 TMEM60 TMOD1 TMX3 TNFAIP2 TNFAIP6 TNFRSF12A TNFSF12 TNK2 TNNT2 TNNT3 TNRC18 TNRC6C TNXB TOGARAM1 TOMM20L TOMM7 TP53 TP53I3 TP53INP2 TPPP3 TPRA1 TPRKB TRAF5 TRAPPC11 TRAPPC2 TRARG1 TRDMT1 TRIM16 TRIM33 TRIM37 TRIM7 TRIO TRIP10 TRMT1 TRMT112 TRMT2A TRMT61A TRPS1 TRPT1 TRUB2 TSC2 TSC22D1 TSPAN17 TSPAN18 TSPAN4 TSPYL5 TSTD2 TTC4 TTC5 TTC9 TTC9C TTF2 TTI2 TTL TTLL1 TTLL7 TUBB6 TUBGCP4 TWSG1 TYW1 TYW2 UBALD1 UBE2A UBE2D1 UBE2E3 UBE2T UBTD1 UCHL1 UCK2 UIMC1 UPF3B URGCP URM1 USP13 USP21 USP46 USP54 VAMP5 VASH1 VAV1 VCAN VEGFB VIPAS39 VIT VLDLR VPS11 VPS18 VPS36 VPS39 VPS72 VRK3 VWF WASF2 WASHC3 WDR17 WDR18 WDR44 WDR47 WDR70 WDR73 WFDC1 WIPF1 WIPF3 WIPI1 WLS WWTR1 XG XPA XRCC6 YAF2 YJU2B ZBTB1 ZBTB10 ZBTB17 ZBTB18 ZBTB4 ZBTB43 ZBTB47 ZBTB48 ZBTB7A ZC3H14 ZC3HC1 ZCCHC10 ZCCHC4 ZDHHC17 ZDHHC2 ZDHHC23 ZDHHC3 ZEB1 ZFHX4 ZFP64 ZFP69 ZFYVE1 ZHX2 ZKSCAN8 ZMAT3 ZMIZ1 ZMYM1 ZMYM4 ZMYND8 ZNF140 ZNF142 ZNF143 ZNF177 ZNF181 ZNF184 ZNF219 ZNF281 ZNF292 ZNF317 ZNF335 ZNF354A ZNF384 ZNF385D ZNF397 ZNF423 ZNF432 ZNF436 ZNF444 ZNF445 ZNF451 ZNF462 ZNF503 ZNF512 ZNF524 ZNF527 ZNF532 ZNF557 ZNF568 ZNF570 ZNF596 ZNF599 ZNF628 ZNF672 ZNF7 ZNF703 ZNF705A ZNF76 ZNF787 ZNF821 ZNF839 ZNF93 ZNRD2 ZNRF1 ZSCAN31 ZZEF1
